Paper: PMC4377848
Source: Rummagene, which extracts columns of genes from supplementary tables. Genes are given as human symbols even where the study used another organism, and not in the table's order.

Column: 12864_2014_6819_MOESM1_ESM.txt--wikigene_name
Caption: results for the significant SNP markers for the DH are presented in Additional file **1**  Additional file 1: Table S1: Significant SNP associated to Fatty Acid traits in the Danish Holstein. A genome wide association scan was performed on the Danish Holstein cattle for detailed fatty acid composition. SNPs were considered significant at FDR < 0.10. (TXT 190 KB)
Genes (80): ABCC2, ADGRB1, AGO2, APBB2, ARHGAP19, ARHGAP39, ATRNL1, BTRC, CEP55, CFAP58, CHUK, CNNM2, COL22A1, CPSF1, CRTAC1, CWF19L1, DGAT1, DNMBP, ENTPD7, ERLIN1, FAM135B, FAT4, FFAR4, GCFC2, GOT1, GRIA1, GRINA, GSDMD, HEY2, HIF1AN, KCNIP4, KCNK9, KHDRBS3, LY6E, LY6H, MAPK15, MARCHF5, MROH1, MTCL3, MYOF, NAPRT, NDUFB8, NEURL1, NT5C2, OCIAD2, OLFM4, PARD3B, PAX2, PCDH7, PDLIM1, PI4K2A, PIK3AP1, PKD2L1, PTK2, PTPRC, PYCR3, RAB4A, RHPN1, RRP12, SACK1H, SCD, SEC31B, SLC45A4, SLIT1, SLK, SORBS1, SORCS3, SUFU, SYK, TNKS2, TRAPPC9, UNC13B, ZC3H3, ZDHHC17, ZFAT, ZFTRAF1, ZFYVE27, ZNF16, ZNF34, ZNF7

Column: 12864_2014_6819_MOESM2_ESM.txt--wikigene_name
Caption: results for the significant SNP markers for the DJ are presented in Additional file **2**  Additional file 2: Table S2: Significant SNP associated to Fatty Acid traits in the Danish Jersey. A genome wide association scan was performed on the Danish Jersey cattle for detailed fatty acid composition. SNPs were considered significant at FDR < 0.10. (TXT 174 KB)
Genes (110): AAK1, ACSS3, ADAMTS16, ADGRB1, AGO2, ALDH18A1, ANGPT1, ANGPT2, ANKS1B, ANO4, ANTXR1, APLF, ARHGAP25, BIN2, CADM1, CAPN14, CARMIL1, CEACAM1, CEP55, CFAP43, CNNM1, CNNM2, COG2, COL17A1, COL22A1, COX15, CPSF1, CTDSPL2, CTNNA3, CTNND2, CYP2C19, DGAT1, DIP2C, DNMBP, DNTT, DOK6, ENTPD1, ENTPD7, ERLIN1, FAM135B, FRY, GALNT14, GALNT6, GOLM2, GOT1, GSDMD, GSS, HELLS, HPS1, ICA1, ITSN1, ITSN2, KCNH5, KCNJ12, KCNK13, LCLAT1, LIN7A, LIPA, LMBRD1, MAPK1, MAPK15, MMS19, MROH1, MYOF, MYOM2, NAF1, NT5C2, OPALIN, PAX2, PDE6C, PDLIM1, PLCE1, PLEK, PPFIA2, PPRC1, PTK2, PYCR3, RASSF4, RUNX2, SACK1H, SASH1, SCD, SEC31B, SHOC2, SIK2, SLC25A28, SLIT1, SMAGP, SORBS1, SORCS3, SUFU, SUPT3H, TCTN3, TDP1, TLL2, TNKS2, TOX3, TRAPPC9, TSNARE1, TTC7B, UPF2, UQCC1, WDPCP, ZC3H3, ZFYVE27, ZMYND11, ZNF407, ZNF574, ZNF623, ZNF827
